Gene lists read by software from the paper's tables and supplementary files (Rummagene). Names were converted to human gene symbols, whatever the organism studied; row order is not kept.

Genes (950): KDM5C, FANCD2, RBFOX2, YBX1, INTS3, MAZ, CD74, LDB1, JDP2, TBP, ZSCAN5A, YY1, HOXA5, EWSR1, SMARCA1, CEBPZ, SOX9, ZEB1, EGR1, SRPK1, ZMIZ1, ERF, FOXP3, HOXA4, MLXIP, CDKN1B, PARK7, PYGO2, BRF2, HOXD11, SMARCA5, SMARCE1, UBE3A, MAPK1, ELK1, MED16, ASXL2, PDX1, GREB1, MITF, CEBPA, PHIP, NUTM1, HNF1A, GATA3, XPO1, BRD3, NFKB1, GRHL3, TRIM25, HOXB6, PAXIP1, HOXD4, ZNF274, SAP30, NFE2L3, ZBTB21, HNRNPH1, PALB2, ZMYND11, LMNA, LHX5, FOXF1, SOX2, SREBF2, CTNNB1, KDM6A, MYOG, E2F8, HEXIM1, NFKB2, ERG, HMGXB3, HESX1, MEF2C, NCOA4, GMEB2, ELK4, SAFB2, TCF3, GTF3C2, KAT7, MED12, TEAD4, NCOA2, YY2, NR5A1, MTA3, SRSF4, CDK6, SAFB, HES5, BRCA1, HDAC3, HOXA9, TAF15, ELF4, CDC73, PCBP2, TFAP4, DOT1L, CREB3L1, PRMT1, BRF1, MIXL1, ARNT2, SALL2, PRDM4, ASXL1, APC, TBL1Y, ATF3, NETO2, HINFP, ZNF711, PCGF1, CIITA, ATF7, NCOR2, FOSB, TCF25, CRY1, PRDM10, PCF11, LEF1, FOSL2, JMJD1C, GTF3C5, SALL4, E2F2, WIZ, CRTC2, NFYC, SUPT5H, RAG2, TAF3, IRF3, MAX, CBX2, KDM5B, AHRR, CDK12, DNMT3B, MED26, HOXB13, L3MBTL3, PADI2, ASH1L, PHF2, BATF3, SRSF3, SETDB1, RBL2, TP53BP1, GATAD2B, BRD9, GLYR1, USF1, GATA4, IRF5, IRX2, NFE2L1, RELA, NPM1, THAP1, ARID1B, SIRT1, FOXO1, ZZZ3, HNRNPK, ZFHX4, ZNF341, GLI2, LYL1, HDAC4, TFCP2, ZNF486, RB1, RUNX1T1, ICE1, PBX4, SMC1A, KAT8, CDK9, HSP90B1, ARRB1, TCF21, AFF4, NFIB, LRWD1, HMBOX1, BMAL2, LCOR, FOXD3, NKX2-1, IKZF1, HMGB2, USP22, VRK1, TTF2, ATOH1, BACH2, PCBP1, ZBTB4, GFI1B, RBM22, SIX5, SMARCA4, TCFL5, ATF2, ALYREF, PHF20L1, ESRRA, BCL11A, BPTF, AR, TAF1, TAF2, NONO, KDM3A, INTS13, ZNF266, MAPK14, MEF2B, PAF1, RAD21, VDR, RING1, IKZF5, USP7, SMCHD1, CNOT3, ZFP64, PSIP1, GTF2B, RFX7, HES7, GABPA, EGR2, HOXD9, CHAT, NUP214, RFX2, ATF1, SRSF7, EZH1, SIX1, BRD1, CSNK2A1, PHF8, INSR, RLF, CASP8AP2, UBTF, RNF2, HAP1, CTBP1, TFDP1, LRIF1, FOXA1, ERCC2, PITX3, FOXP1, TDRD3, ALKBH3, EPOP, ZBTB33, SLBP, PIAS1, RREB1, CBX4, BHLHE40, DMC1, ETS2, CTCF, DDX21, WDHD1, PRDM11, KLF4, ZEB2, NELFCD, RAG1, SIPA1, ZNF750, MLLT1, ZNF532, ZNF639, NRF1, KMT2B, NR1H2, EBF3, RUVBL1, GATAD2A, NKX6-1, EBF1, HES4, STAT6, CDCA5, TFEB, CSF1R, HMGN1, NEDD4, ZNF76, TBX5, TET1, INTS12, MDM2, DAXX, PCGF5, FOXF2, NEUROD1, BRPF3, LCORL, MYNN, PHOX2B, POU5F1, METTL3, EHF, SMC4, ISL1, PRDM14, TSC1, SIX4, SMARCB1, SNAPC5, NR2F1, TOP2B, CIC, ZNF366, HNRNPC, MCRS1, PSMD1, PRMT3, NR4A2, SIRT6, HDAC1, NKX3-1, SOX3, ZC3H11A, NR3C1, RUVBL2, MSC, KLF13, RARA, KLF6, BCL3, TBX21, KAT5, RFX5, KDM2A, NCOR1, AGO1, NPAS2, HAND2, PAX6, ASF1A, DDX5, MYH11, CDX2, KDM6B, ZKSCAN1, CDX1, CHD1, BRAF, SUPT20H, MAFG, RBBP4, BATF, HCFC1, PARP1, CTR9, NR3C2, RBM25, ATRX, JUN, CLOCK, MTOR, TRRAP, ELF2, BRD2, MECOM, SNRNP70, RBM39, MLLT3, OTX2, CUL4A, MTHFD1, ZBTB10, UBP1, MTA2, IRX5, ESR1, NR1H4, MYOD1, ID2, ZC3H4, STAG2, DUX4, MAFB, BACC1, SPIN1, IRF1, ZHX3, HMGA1, SSRP1, HSF2, RARB, GATA1, DICER1, PRDM1, KMT2C, NOTCH1, SS18, PRKCQ, PML, EPAS1, SMAD3, VEZF1, CHD3, HJURP, SFPQ, GLI1, SP2, RBP1, THRA, CHD7, FGFR1, IRF2, EPCAM, KMT2D, GRHL1, ESR2, MEF2A, KDM1A, MCM3, ZNF92, ZNF334, NCOA3, NKX2-8, ZNF384, HDAC2, PRMT5, ORC1, IKZF3, TCF7, ZNF581, ARNT, PBX3, OLIG2, NR4A1, ZNF644, LHX2, SOD1, SRCAP, MBD4, PPARA, SUZ12, MED25, LIN9, NXF1, TCEA2, PBX1, EP400, THAP11, MGA, XRN2, TRIM24, CBFA2T2, HOXD13, BACH1, SOX8, MYCN, ATF4, ZNF331, FOXQ1, ZNF12, NKX2-5, RYBP, YAP1, E2F3, CEBPB, SNAPC4, TP53, MAP2K1, SIRT3, SETD1A, MYF5, MBD3, SON, HEY2, E2F7, HIC2, KLF5, HHEX, ELL, SF3B1, MIF, ZNF219, ARID2, ZNF83, POU2F2, MEOX2, DDX11, PCGF6, PRKDC, GRHL2, SNAI2, ZIC2, CPSF3, SUMO1, PPARGC1A, U2AF1, RORC, MAML3, TET3, FXR2, EOMES, PIAS4, SPDEF, HOXA6, ZFP42, RBL1, POU2AF1, REL, HIVEP3, ZNF281, LHX6, MYOCD, AHCTF1, PTEN, REST, RUNX2, PHF19, RPA2, LHX4, SKP2, ID1, PAX5, RCOR1, HOXC13, U2AF2, SMAD2, CXXC1, BHLHE41, TRIM28, PAX8, KDM3B, UPF1, FOXJ2, CBX7, DNMT3A, NOTCH3, BBX, OVOL2, GTF2I, FOXC1, FXR1, BCL9, NKX2-3, SUPT6H, BRCA2, SRPK2, SMARCC1, HOXB7, MTA1, BAP1, MED1, IRF9, GZF1, LARP7, FOXO4, KDM4C, HDAC9, ZBTB44, BCLAF1, HOXB5, PROX1, MAF1, MYBL2, GATAD1, NUP153, SRF, CCNT1, ZNF280D, CBFB, KDM5A, LIG4, NR2F2, HNF4G, NOS2, TOP2A, MXD3, ZNF263, KLF10, PPARG, ING2, ZBTB7A, KDM2B, ZSCAN29, E2F4, PITX1, SUPT16H, BMI1, KLF15, IGF1, HNRNPLL, EVX1, KAT2A, IRF8, KMT2A, PTBP1, TOE1, ASH2L, ZMYM3, ARID1A, HOXB2, TERF1, TERF2, ZNF207, OGT, DMRT2, SMN1, FOXM1, CSE1L, BCL6, BRD4, NAB2, SREBF1, KLF11, MORC2, HBZ, MAP1LC3B, PBXIP1, NPAT, NR1D1, MYC, ETS1, HOXB4, DTL, MBD3L2, CBX3, CCND2, SAG, ING5, GATA6, HDAC6, SPI1, XRCC5, AATF, FOXR2, PCGF2, CSTF3, AGO2, HAT1, ARID5B, SNAPC2, STAT2, SOX11, ZNF143, TARDBP, ATR, NHLH1, RBPJ, HNRNPL, TCF7L2, CBX1, DNA2, NFYA, NCOA1, FIP1L1, SRSF9, MTF2, CHAF1A, NFE2L2, JUND, ZNF544, RPA1, MAF, SNAPC1, TWIST1, ASCL1, CHD4, ZMYM2, ZBTB16, CEBPD, GPS2, CAMTA1, POU2F1, SIN3A, ZBTB48, RCOR2, ONECUT2, CHD8, NFAT5, CASZ1, HEY1, POU3F2, ETV2, ADNP2, RELB, MEPCE, JARID2, EED, NFATC1, SCML2, COBLL1, ELK3, BARX1, LMNB1, EGFR, TP63, HIC1, SMARCC2, PBX2, CUX1, KCMF1, NFIC, WDR5, ZSCAN5B, TP73, NUP98, MEIS1, FOXK1, JMJD6, CDK7, NIPBL, HNF1B, MECP2, SETX, ILF3, FOXJ3, SFMBT1, ID4, ALKBH1, FOXN3, NFYB, ATF7IP, HOXA13, BANP, ERCC6, HOXC5, EHMT2, CCAR2, NFKBIA, IRF4, SIX2, SP1, DYRK1A, CTCFL, SOX17, SMAD1, ZNF84, FERD3L, HNF4A, RBBP7, UBE2I, ATXN7L3, STAG1, BRD7, TOP1, EZH2, DR1, HOXD1, L3MBTL2, SP140, SMAD5, FLI1, RUNX1, INO80, ERCC3, NME2, TAL1, SMC3, NELFE, SRSF1, SP4, MCM2, DNMT1, KAT2B, GATA2, PPP1R10, NFATC2, ICE2, E2F1, WWTR1, RUNX3, CCNT2, ZIC5, GFI1, ELL2, SATB1, ZBTB17, ZNF335, JUNB, PHC1, AHR, MEN1, SALL3, NR2C2, MYF6, SOX21, MYBL1, TLX1, ZFX, LMO1, NR2F6, PSMB5, HOXC8, THAP4, BCL10, FOXH1, FOXP2, CREB5, ELF1, XBP1, CBX5, TFAP2C, TFAP2A, CBX6, MTF1, HMGB1, GTF2F1, HOXB8, CTBP2, LMTK3, SNAI1, SMAD4, MAFK, FOS, ERCC8, BDP1, ZHX2, TRMT112, HAND1, KLF1, ATF6, HNRNPUL1, MAML1, NCAPH2, HDAC8, MBD2, CDK8, MEF2D, TET2, MYB, ETV4, LMO2, IRF2BP2, DRAP1, ZMYND8, PRAME, CDC5L, CBFA2T3, CREBL2, ARID3B, BCL11B, NLRP2, CHD2, PLAG1, DCP1A, NR5A2, TEAD1, WRNIP1, KDM4A, ETV6, ZBTB39, FUS, ZNF395, TCF4, ORC2, ZBTB24, TCF7L1, MAFF, NR1H3, HIRA, EP300, PGBD5, LEO1, DPPA3, NEUROD2, ETV5, BMAL1, HOXC9, NANOG, DEAF1, WRN, MXI1, NRIP1, ZC3H8, TCF12, USF2, EN1, ARID4B, HOXA11, DPF2, HSF1, ZNF165, HIF1A, TRPS1, PRPF4, HOXC11, JAZF1, ZNF516, CBX8, SMARCA2, HMGN3, HEMK2, KDM5D, PHF6, TAF7, TLE3, MPHOSPH8, CDK2, PGR, ELF3, NCBP1, PAX7, SOX10, ZNF768, YEATS4, E2F6, HOXB1, AFF1, ZNF217, HEYL, CREB1, ZBTB2, POU2F3, TBL1XR1, RBBP5, CREBBP, NELFA, TFAM, FOXA2, STAT5B, CARM1, ETV1, STAT1, DCP2, SKI, TBX2, ID3, ISL2, BCOR, DDIT3, FOSL1, ARID3A, TSHZ1, NFE2, AEBP2
Column: 41398_2021_1528_MOESM3_ESM.xlsx-Section_9-Section_9_ChIP-Seq_high_confidence_transcriptional_target_HCT_intersection_analysis_of_the_HWG_BMI_gene_set
Caption: was performed with Perfecta FastMix (95073-05 K, VWR) and specific primers (Supplementary file section **1**)  supplemental tables

Paper: PMC8296828
